Paper: PMC8589120
Source: Rummagene, which extracts columns of genes from supplementary tables. Genes are given as human symbols even where the study used another organism, and not in the table's order.

Column: fphys-12-729910.nxml--Gene_Symbol
Caption: β-actin. Five genes were selected for mRNA verification. The primer sequences are presented in **Table 1**  The primer sequences for mRNA verificationβ-actin (Internal reference gene)LPLITGB4CCL2TGFB3NOS3
Genes (5): CCL2, ITGB4, LPL, NOS3, TGFB3
